Source: Rummagene, which extracts columns of genes from supplementary tables. Genes are given as human symbols even where the study used another organism, and not in the table's order.

Genes (59): RCOR1 MICAL3 CFLAR SBF2 ERI3 STX3 MAGEF1 SUDS3 SLC30A7 CCNQ SNX27 DMXL2 PRKCD RPL29 FCMR NUFIP2 GIT2 EXOC8 ZNF395 DYRK4 LSM2 BRWD3 RPL12 TGFBR1 GFPT1 ATP11A RPS11 AVL9 TACC1 RPS17 UGGT1 C8orf33 ZNF490 MBOAT1 ZNF516 SPOPL ATXN7 RHOBTB2 PHC1 ZBTB34 SNU13 CERT1 FAR1 ZNF106 CCDC106 RPL11 WASL OSBPL10 LARGE2 MKLN1 MLST8 MARK3 PRPS1 LRRK2 RPS13 CXCR5 PYCR3 ACBD5 RPL19
Column: JNE-37-e13462.nxml-TABLE_2-Ensemble_ID; JNE-37-e13462.nxml-TABLE_2-Symbol

Paper: PMC11919474
